Source: Rummagene, which extracts columns of genes from supplementary tables. Genes are given as human symbols even where the study used another organism, and not in the table's order.

Genes (469): A4GALT AASDHPPT ACAD11 ACCS ACY3 ADGRD1 ADGRE1 ADH5 ADISSP ADPRH AGAP3 AGMAT AHI1 AIF1 ALDH3A2 ALDH7A1 ALKBH2 ALS2 ANKRD26 ANXA1 ANXA2 ANXA5 AP3S2 APOLD1 ARHGAP25 ARHGAP27 ARHGAP32 ARL16 ARL5B ARPIN-AP3S2 ARRDC2 ARSA ASAP1 ASB13 ASPN ATF6 ATG101 ATMIN ATXN10 BAK1 BAMBI BCL2L10 BEND4 BIN3 BLK BLTP1 BPTF BRAT1 BSCL2 BTBD18 BTN3A2 C16orf96 C1GALT1 C1orf122 C1orf216 C4A CACTIN CADM4 CALHM2 CAMKMT CAPN11 CARMIL1 CARMIL3 CATSPER2 CBR1 CCDC171 CCDC32 CCDC66 CCDC7 CCHCR1 CCT8 CD101 CD47 CD96 CDC42BPA CDCP1 CDK10 CDK11A CDK17 CDS2 CELF2 CENPW CEP192 CFL2 CHI3L2 CHKB CHRNA2 CIPC CISD3 CLHC1 CLPTM1L CMIP COG7 COL11A2 COL5A2 COPG2 COQ9 CORO2A COTL1 CPNE1 CPNE7 CREB5 CSF2RB CTSS CTU2 CXCL10 CYS1 DAPK2 DARS1 DCAF16 DDX43 DDX51 DGKI DGLUCY DHFR DHX16 DIS3L DMXL2 DNA2 DNAJC25 DOK3 DPP8 DPY19L2 DPYSL4 DSG2 DYNC2I1 EFTUD2 EIF2AK4 EMB EPB41L2 EPB41L5 ERAP1 ERAP2 EXO1 EZH2 FAM114A1 FAM167A FAM53A FAM86B1 FANCD2 FASTK FCRL5 FGD3 FGF2 FGFR1OP2 FJX1 FOXN2 FSTL1 FTSJ3 GAA GALNT10 GALNT6 GATA3 GCFC2 GIGYF1 GIMAP4 GIPR GJC1 GM2A GNA12 GOLGA8B GPALPP1 GPR65 GPX4 GSDME GSTM3 GSTM4 GSTT1 GTF2H4 HACD4 HDHD2 HDHD5 HEATR5A HEATR6 HERC1 HIC1 HIGD1A HLA-C HLA-DOA HLA-DQA1 HLA-DQA2 HLA-DQB1 HLA-DQB2 HLA-DRB1 HLA-DRB5 HMGN2 HMGXB3 HMX3 HNRNPM HOOK1 HOXB7 HSPA12B HSPA1A ICE2 IER3 IFIT3 IFNGR2 IFT52 IFT57 IL11RA ILRUN IQCN IQGAP2 IRAK3 IRF2BP1 IVD JAGN1 JOSD1 KAZALD1 KIAA0930 KIF14 KLHL12 LAMP3 LAPTM4B LDHAL6B LEMD2 LENG8 LHFPL6 LILRA6 LIMS1 LMBRD2 LMF1 LMNB2 LMTK2 LPIN3 LRFN4 LRIG3 LRRC34 LRRC37A2 LRRIQ3 MACC1 MAN2B2 MB21D2 MCF2L MCOLN3 MDC1 MDGA1 MED28 MEST METTL27 MFSD6 MICB MIOS MKRN3 MLST8 MPHOSPH6 MRNIP MRPL23 MS4A14 MTCL3 MTHFS MTHFSD MTIF2 MTREX MTRF1L MTUS1 MUC20 MYBBP1A MYH3 MYLIP MYO15B MYO18B N4BP2 NAAA NACA NAGK NAP1L5 NAPRT NCALD NDUFA10 NDUFA6 NDUFV3 NELFCD NET1 NICOL1 NIN NIPSNAP1 NLRC3 NLRP2 NMRK1 NPHP3 NPL NPLOC4 NRCAM NT5DC2 NT5E NTNG1 NUBP2 NUDT12 NUDT2 NUMA1 NUP88 NUTM2D NXPE3 ORMDL3 OXTR P2RY1 P4HA2 PAAF1 PALD1 PARD6G PARM1 PARP14 PARP16 PAX8 PCF11 PCGF2 PCNX1 PDCD4 PDGFB PDZD2 PERP PET100 PEX26 PGM2L1 PHF13 PHLDB3 PILRB PIP5K1C PISD PIWIL4 PLA2G4C PLAGL2 PLCD1 PLEKHA1 PLEKHG4 PLXDC2 PNP PNPLA2 POGLUT2 POLM POLR1E POMZP3 POU5F1 PPP1R3B PPP3R1 PRKAB1 PRKD3 PRRT3 PTCH1 PTGS1 PTK7 PVRIG PXDN QDPR RAB15 RAB2A RABGGTA RALB RAP1B RASGRP3 RBCK1 RDH5 REEP3 RELL2 REP15 RGS14 RIMKLB RNASEH1 RNF130 RNPS1 ROCK2 RPIA RPL17 RPS28 RRP7A S100A10 SAMD10 SAMD12 SCRN2 SDR42E1 SEPSECS SERAC1 SERPINB1 SERPINB10 SERPINB9 SESN3 SETD6 SETDB2 SFXN2 SHLD1 SHROOM1 SIRAL2 SLAIN1 SLC25A19 SLC31A1 SLC37A2 SLC41A1 SLC9A3 SLC9A8 SORBS3 SP140 SPATA20 SPATC1L SPRED2 SPRY1 SPTY2D1 SRD5A3 SRP72 STIM2 STK17A STK33 STMP1 STYXL1 SUMF2 SURF6 TACC3 TCF19 TESMIN TET1 TFCP2 THEM6 THOP1 TK2 TLE6 TLR10 TLR6 TMC6 TMCO4 TMEM101 TMEM14B TMEM200A TMEM33 TMEM37 TMEM87A TNFRSF13C TNFRSF17 TOMM34 TRAM2 TRIM66 TRIM9 TRIT1 TRPV1 TRUB1 TTC27 TTC38 TTC7A TTLL4 TTPAL TUBB2B U2AF1L4 ULK4 UNC13A UNKL USP6 UTRN VCPKMT VPS41 WDR97 WDSUB1 XPC YPEL4 ZC3H8 ZFPM1 ZNF117 ZNF155 ZNF195 ZNF239 ZNF266 ZNF331 ZNF337 ZNF341 ZNF404 ZNF562 ZNF730 ZNF783 ZNF804A ZNF880 ZNHIT6
Column: elife01381s001.xlsx-Supplementary_File_1A-Unnamed_1
Caption: peak v-eQTL for 508 genes (false discovery rate (FDR) <0.05, Figure 1—figure supplement 1; **Supplementary file 1A**  A: peak vQTL hits in TwinsUK cohort with evidence of eQTL and discordant QTL and replication evidence in GEUVADIS cohort. B: significant epistasis hits in TwinsUK cohort with p values and effect size estimates in GEUVADIS cohort. C: contribution of cis variants, trans variants, interactions between the two and unique environment to variation in gene expression.DOI: http://dx.doi.org/10.7554/eLife.01381.034

Genes (467): A4GALT AASDHPPT ACAD11 ACCS ACY3 ADGRD1 ADGRE1 ADH5 ADISSP ADPRH AGAP3 AGMAT AHI1 AIF1 ALDH3A2 ALDH7A1 ALKBH2 ALS2 ANKRD26 ANXA1 ANXA2 ANXA5 AP3S2 APOLD1 ARHGAP25 ARHGAP27 ARHGAP32 ARL16 ARL5B ARPIN-AP3S2 ARRDC2 ARSA ASAP1 ASB13 ASPN ATF6 ATG101 ATMIN ATXN10 BAK1 BAMBI BCL2L10 BEND4 BIN3 BLK BLTP1 BPTF BRAT1 BSCL2 BTBD18 BTN3A2 C16orf96 C1GALT1 C1orf122 C1orf216 C4A CACTIN CADM4 CALHM2 CAMKMT CAPN11 CARMIL1 CARMIL3 CATSPER2 CBR1 CCDC171 CCDC32 CCDC66 CCHCR1 CCT8 CD101 CD47 CD96 CDC42BPA CDCP1 CDK10 CDK11A CDK17 CDS2 CELF2 CENPW CEP192 CFL2 CHI3L2 CHKB CHRNA2 CIPC CLHC1 CLPTM1L CMIP COG7 COL11A2 COL5A2 COPG2 COQ9 CORO2A COTL1 CPNE1 CPNE7 CREB5 CSF2RB CTSS CTU2 CXCL10 CYS1 DAPK2 DARS1 DCAF16 DDX43 DDX51 DGKI DGLUCY DHFR DHX16 DIS3L DMXL2 DNA2 DNAJC25 DOK3 DPP8 DPY19L2 DPYSL4 DSG2 DYNC2I1 EFTUD2 EIF2AK4 EMB EPB41L2 EPB41L5 ERAP1 ERAP2 EXO1 EZH2 FAM114A1 FAM167A FAM53A FAM86B1 FANCD2 FASTK FCRL5 FGD3 FGF2 FGFR1OP2 FJX1 FOXN2 FSTL1 FTSJ3 GAA GALNT10 GALNT6 GATA3 GCFC2 GIGYF1 GIMAP4 GIPR GJC1 GM2A GNA12 GOLGA8B GPALPP1 GPR65 GPX4 GSDME GSTM3 GSTM4 GTF2H4 HACD4 HDHD2 HDHD5 HEATR5A HEATR6 HERC1 HIC1 HIGD1A HLA-C HLA-DOA HLA-DQA1 HLA-DQA2 HLA-DQB1 HLA-DQB2 HLA-DRB1 HLA-DRB5 HMGN2 HMGXB3 HMX3 HNRNPM HOOK1 HSPA12B HSPA1A ICE2 IER3 IFIT3 IFNGR2 IFT52 IFT57 IL11RA ILRUN IQCN IQGAP2 IRAK3 IRF2BP1 IVD JAGN1 JOSD1 KAZALD1 KIAA0930 KIF14 KLHL12 LAMP3 LAPTM4B LDHAL6B LEMD2 LENG8 LHFPL6 LILRA6 LIMS1 LMBRD2 LMF1 LMNB2 LMTK2 LPIN3 LRFN4 LRIG3 LRRC34 LRRC37A2 LRRIQ3 MACC1 MAN2B2 MAP3K21 MB21D2 MCF2L MCOLN3 MDC1 MDGA1 MED28 MEST METTL27 MFSD6 MICB MIOS MKRN3 MLST8 MPHOSPH6 MRNIP MRPL23 MS4A14 MTCL3 MTHFS MTHFSD MTIF2 MTREX MTRF1L MTUS1 MUC20 MYBBP1A MYH3 MYLIP MYO18B N4BP2 NAAA NACA NAGK NAP1L5 NAPRT NCALD NDUFA10 NDUFA6 NDUFV3 NELFCD NET1 NICOL1 NIN NIPSNAP1 NLRC3 NLRP2 NMRK1 NPHP3 NPIPA1 NPL NPLOC4 NRCAM NT5DC2 NT5E NTNG1 NUBP2 NUDT12 NUDT2 NUMA1 NUP88 NUTM2D NXPE3 ODAD4 ORMDL3 OXTR P2RY1 P4HA2 PAAF1 PALD1 PARD6G PARM1 PARP14 PARP16 PAX8 PCF11 PCNX1 PDCD4 PDGFB PDZD2 PERP PET100 PEX26 PGM2L1 PHF13 PHLDB3 PILRB PIP5K1C PISD PIWIL4 PLA2G4C PLAGL2 PLCD1 PLEKHA1 PLEKHG4 PLXDC2 PNP PNPLA2 POGLUT2 POLM POLR1E POLR2M POMZP3 POU5F1 PPP1R3B PPP3R1 PRKAB1 PRKD3 PRRT3 PTCH1 PTGS1 PTK7 PVRIG PXDN QDPR RAB15 RAB2A RABGGTA RALB RAP1B RASGRP3 RBCK1 RDH5 REEP3 RELL2 REP15 RGS14 RIMKLB RNASEH1 RNF130 RNPS1 ROCK2 RPIA RPL17-C18orf32 RPS28 RRP7A S100A10 SAMD10 SAMD12 SCRN2 SDR42E1 SEPSECS SEPTIN2 SERAC1 SERPINB1 SERPINB10 SERPINB9 SESN3 SETD6 SETDB2 SFXN2 SHLD1 SHROOM1 SIRAL2 SLAIN1 SLC25A19 SLC31A1 SLC37A2 SLC41A1 SLC9A3 SLC9A8 SORBS3 SP140 SPATA20 SPATC1L SPRED2 SPRY1 SPTY2D1 SRD5A3 SRP72 STIM2 STK17A STK33 STMP1 STYXL1 SUMF2 SURF6 TACC3 TCF19 TESMIN TET1 TFCP2 THEM6 THOP1 TK2 TLE6 TLR10 TLR6 TMC6 TMCO4 TMEM101 TMEM14B TMEM200A TMEM33 TMEM37 TMEM87A TNFRSF13C TNFRSF17 TOMM34 TRAM2 TRIM66 TRIM9 TRIT1 TRPV1 TRUB1 TTC27 TTC38 TTC7A TTLL4 TTPAL TUBB2B U2AF1L4 ULK4 UNC13A UNKL USP6 UTRN VCPKMT VPS41 WDR97 WDSUB1 XPC YPEL4 ZC3H8 ZFPM1 ZNF155 ZNF195 ZNF239 ZNF266 ZNF331 ZNF337 ZNF341 ZNF404 ZNF562 ZNF730 ZNF783 ZNF804A ZNF880 ZNHIT6
Column: elife01381s001.xlsx-Supplementary_File_1A-Unnamed_2

Genes (165): ACCS ACY3 AGMAT ALDH7A1 ANKRD26 ANXA5 ARHGAP25 ARHGAP27 ARL5B ASB13 ATF6 BLK BLTP1 BPTF BSCL2 BTN3A2 C1GALT1 C4A CAPN11 CARMIL1 CATSPER2 CCDC171 CCDC32 CCDC66 CCDC7 CCHCR1 CCT8 CD47 CDC42BPA CDCP1 CDK10 CEP192 CFL2 CIPC CLHC1 COL5A2 CPNE1 CPNE7 CTSS DGLUCY DHFR DIS3L DMXL2 DNA2 DPY19L2 DSG2 EMB FAM53A FGD3 FOXN2 GALNT10 GATA3 GIPR GJC1 GPX4 GSTM4 GSTT1 HACD4 HDHD2 HDHD5 HEATR6 HERC1 HLA-C HLA-DQA1 HLA-DQA2 HLA-DQB1 HLA-DQB2 HLA-DRB1 HLA-DRB5 HMGN2 HOOK1 HSPA12B IER3 IFT57 IRAK3 LMF1 LMTK2 LRRC37A2 LRRIQ3 MACC1 MDC1 MDGA1 MED28 MFSD6 MICB MTHFS MTIF2 MTRF1L MTUS1 MYLIP MYO15B N4BP2 NAAA NAPRT NDUFA10 NDUFA6 NDUFV3 NLRC3 NMRK1 NPLOC4 NRCAM NT5E NTNG1 NUDT12 NUDT2 NXPE3 ORMDL3 PAAF1 PARD6G PARP14 PHLDB3 PILRB PIWIL4 PLEKHA1 PLXDC2 POLR1E POU5F1 PRKAB1 PRKD3 PTCH1 PVRIG QDPR RBCK1 RDH5 REP15 ROCK2 RPIA RPL17 RPS28 RRP7A SAMD12 SERAC1 SERPINB1 SERPINB10 SERPINB9 SFXN2 SIRAL2 SLAIN1 SLC31A1 SLC37A2 SP140 SPATA20 SRP72 STIM2 STK17A STMP1 STYXL1 SUMF2 TCF19 TK2 TLR10 TLR6 TMEM101 TMEM33 TNFRSF13C TRIT1 TTC38 ULK4 USP6 VPS41 ZNF117 ZNF155 ZNF195 ZNF337 ZNHIT6
Column: elife01381s001.xlsx-Supplementary_File_1B-Unnamed_1

Genes (163): ACCS ACY3 AGMAT ALDH7A1 ANKRD26 ANXA5 ARHGAP25 ARHGAP27 ARL5B ASB13 ATF6 BLK BLTP1 BPTF BSCL2 BTN3A2 C1GALT1 C4A CAPN11 CARMIL1 CATSPER2 CCDC171 CCDC32 CCDC66 CCHCR1 CCT8 CD47 CDC42BPA CDCP1 CDK10 CEP192 CFL2 CIPC CLHC1 COL5A2 CPNE1 CPNE7 CTSS DGLUCY DHFR DIS3L DMXL2 DNA2 DPY19L2 DSG2 EMB FAM53A FGD3 FOXN2 GALNT10 GATA3 GIPR GJC1 GPX4 GSTM4 HACD4 HDHD2 HDHD5 HEATR6 HERC1 HLA-C HLA-DQA1 HLA-DQA2 HLA-DQB1 HLA-DQB2 HLA-DRB1 HLA-DRB5 HMGN2 HOOK1 HSPA12B IER3 IFT57 IRAK3 LMF1 LMTK2 LRRC37A2 LRRIQ3 MACC1 MDC1 MDGA1 MED28 MFSD6 MICB MTHFS MTIF2 MTRF1L MTUS1 MYLIP N4BP2 NAAA NAPRT NDUFA10 NDUFA6 NDUFV3 NLRC3 NMRK1 NPIPA1 NPLOC4 NRCAM NT5E NTNG1 NUDT12 NUDT2 NXPE3 ORMDL3 PAAF1 PARD6G PARP14 PHLDB3 PILRB PIWIL4 PLEKHA1 PLXDC2 POLR1E POU5F1 PRKAB1 PRKD3 PTCH1 PVRIG QDPR RBCK1 RDH5 REP15 ROCK2 RPIA RPL17-C18orf32 RPS28 RRP7A SAMD12 SEPTIN2 SERAC1 SERPINB1 SERPINB10 SERPINB9 SFXN2 SIRAL2 SLAIN1 SLC31A1 SLC37A2 SP140 SPATA20 SRP72 STIM2 STK17A STMP1 STYXL1 SUMF2 TCF19 TK2 TLR10 TLR6 TMEM101 TMEM33 TNFRSF13C TRIT1 TTC38 ULK4 USP6 VPS41 ZNF155 ZNF195 ZNF337 ZNHIT6
Column: elife01381s001.xlsx-Supplementary_File_1B-Unnamed_2

Genes (9): ANXA5 HLA-C HLA-DQB2 NUDT2 PHLDB3 POU5F1 SERPINB1 SPATA20 TCF19
Column: elife01381.nxml--Gene
Caption: effect of the epistasis SNP broken down by genotype group on expression of TRIT1, **Table 2**  Effect size estimates and significance for the ten most significant replicated interactions in TwinsUK and GEUVADISDOI: http://dx.doi.org/10.7554/eLife.01381.031NUDT2HLA-DQB2SPATA20POU5F1SERPINB1ANXA5TCF19HLA-CPHLDB3

Paper: PMC4017648
